Paper: PMC4251948 (part 1 of 2)
Gene lists read by software from the paper's tables and supplementary files (Rummagene). Names were converted to human gene symbols, whatever the organism studied; row order is not kept.

Column: 12885_2014_5042_MOESM2_ESM.xlsx-IMR-32-Unnamed_1
Caption: analyzed differentially expressed genes after FOXP1 re-expression using microarray gene expression analysis (Additional file **2**)  Additional file 2: Table S2: Genes up- or down-regulated after FOXP1 re-expression in IMR-32, CHP-212 and SK-N-BE(2) cells as determined by microarray gene expression analysis. (XLSX 438 KB)
Genes (2132): RCCD1, GNG3, LGR5, FBXO44, PLCL2, EIF3I, PDE4A, PDE6B, NOTCH1, FRMD6, BTNL9, MAGEH1, SLC1A3, KCNMB3, KIF17, TRMT5, LYL1, ZFP64, ATP2B3, BAMBI, BDKRB1, CXCL14, TBC1D4, NME3, LINGO1, IFI44, SERPINB6, RRM2, ARMCX1, SPMIP8, PPP1R2C, SLC16A14, PDE1A, IDNK, ARRDC2, FSTL4, AADACL2, COL16A1, AARS1, UGT2B17, LDLRAD4, GPER1, HS6ST2, NIPAL3, SLC38A5, SPEG, SLC9A5, LIMS1, SNAI1, PLPPR5, REG3G, LCP1, POU4F3, NRTN, MPPE1, GRK4, LTBP1, GPR85, CCDC110, ZNF282, PTPRU, CCM2L, PRKG1, GNAQ, TGFB1, MAP7D1, FNDC5, LRRC3, MME, ATF5, RAB42, INHBB, SIN3A, NGEF, ACBD5, PARVA, DYNC2H1, LRRC7, EN1, BCL6, EGLN3, GMDS, MAP1A, NANOS1, HDAC9, EEF1A2, ADGRB2, INS, CCDC190, VSNL1, MSI2, PCDHGB2, SCIN, RGS16, CASQ2, THSD4, PRELID2, PRSS1, KCNK3, PLXNA4, TAAR2, ESR1, BRME1, ANKRD29, FAH, FBXO15, GNGT1, WWP2, SORBS2, ID4, MAMDC2, CYTL1, ALDH1L1, RYR3, RAMP1, CCN1, FEV, LIX1, KCNJ1, BIK, PDE3A, FANCD2OS, DYRK4, APOBEC3C, CASP7, PHLDB2, PRKAR2B, PCDHGB7, NABP1, TEKT3, NCAN, FOXJ3, SLC43A1, PARM1, CSMD2, CRYGD, SNX10, LRATD1, FSTL5, GNAZ, SMCO4, ST6GAL1, CXCR4, CYB561, TMEM182, PPIA, IGF1R, ACYP1, LIMA1, RPS6KA6, USP40, CFAP92, DHX38, DAOA, DMRT2, VWCE, FGF8, SLC60A1, DIRAS3, SRSF4, HTR3A, RNF128, KYAT1, RGCC, GPR155, D2HGDH, FAM43B, DNAJB6, RANBP2, SEPTIN10, SDC2, CCDC89, PRNP, TDRD7, PRRX2, CTSH, ZNF23, DLGAP1, PER3, MACO1, GLI3, SYPL1, RFTN1, NSUN7, NEBL, CAPS2, FER1L5, LRRK2, DOK7, HERC5, TMEM132C, TCN2, XRCC3, FGD4, MPIG6B, TMEM163, NFKBIZ, CD53, STK32B, CDH18, FHL2, EXOC4, HSPA2, PPT2, ZNF593, PDLIM1, HSD17B11, MIA, UTRN, EMP3, TMPRSS15, GOLGA8A, GABRG3, SYT6, DACT2, ID3, PTPRR, FGF19, P2RX5, RAD23A, CFAP91, TBX3, GSX2, PCDHB14, PCGF5, SEC31B, MON1B, FYB2, COBLL1, YPEL2, SORCS2, P4HTM, FOXP1, LSS, RAB26, TMEM158, IMMP2L, FMOD, CTAG2, ARPP21, TEKT2, FAM114A1, IGSF9, PROCR, SLC43A3, KCNIP1, ID1, LRRN2, TRMT2B, DRC7, KLHDC8A, ADGRA2, APOBEC1, OPRK1, RNF149, CASD1, JAKMIP1, S100A7A, DKK1, CPLX1, BOC, PTGER1, CIB1, SEMA3C, SOCS5, TRIML1, LRRC32, CRX, FEZ2, FCSK, KLHDC8B, C3orf52, SCN3A, TNIP3, PTPN9, PDE5A, KDR, CDYL, IL17RC, CACNB4, HNMT, MAP3K5, DEPP1, CHST7, PARD3B, CNTNAP5, OPRL1, TUBE1, GNL2, MAGED2, RUNX3, LRRC28, IL11, HLA-DOB, ZFP36L1, CCDC121, LURAP1L, ZNF350, RLN2, LIPG, MRC2, MAGI3, NFIX, PFKFB2, RPSA, AMIGO2, DIO2, C1QTNF2, NMBR, ST3GAL1, GRIN3A, RIPOR3, ZNF426, BHLHE41, CHST9, TANC1, CD72, CFAP69, DDC, CLEC4C, HOXB9, WNT5A, FAR2, PCDHB10, PTCD3, PCMTD1, KIAA0319, TMEM74B, OLFM2, HBP1, GPR31, ARMH4, RAP1GAP, CPS1, STMN4, ADAMTS8, FOXJ1, SLC8A1, PCDHB2, RASL10B, KIF3C, SLC35F6, CA8, CSK, SPATA17, C3orf18, KCNH5, CIB2, DMC1, DGKB, PELI2, SRPX, CAP2, SMTNL2, PABPC5, SUSD5, GMIP, DCLK3, ACTG2, MXD4, CES5A, IL6R, TIGD7, AQP10, ATOH8, LSM10, SCMH1, BAIAP3, SLC18A2, PXDNL, OSTF1, GATA6, POU4F2, GRIK2, L1TD1, BEND6, PPP3R1, MED24, SENP6, DUS4L, LYSMD4, GRM1, UNC5D, CEP112, RFPL1, STK40, EVA1C, SLCO1C1, MUC1, GLIS1, AVIL, ACO1, ADAMTS5, CDCA8, ALOX5AP, SATB1, PAG1, L3MBTL4, SASH1, HRH1, CCBE1, SOX6, PTPN3, HOXD10, STEAP1, RIT2, ABCG4, PDE4B, SIX4, PDE2A, SYNPR, ZC3H11D, SH3KBP1, PIKFYVE, ARSG, MAMLD1, STBD1, SAXO4, CLSTN2, PCDH20, HTR4, AMOTL2, AIRIM, LRRC38, PTP4A2, PEX5L, PYROXD2, FMC1, ETV7, EFS, PAH, RBPMS2, CXCL10, PLA2G10, CCN2, LRRC8C, ADAM22, LILRB2, PLAGL1, ESPNL, EPB41, ZNF691, PARP8, BEND7, ISOC1, LAYN, DPF1, HHEX, CMBL, CMTM8, H6PD, TMBIM1, WNT4, GAREM1, MARCHF2, CALML5, SFXN2, HSPB1, TAS2R46, ZDBF2, EPHX2, RAB3A, GFRA3, ATP6V1E2, PLXNB2, CEBPD, DPY19L2, IQCH, CACNA1C, METRN, ATP1A3, NMU, DNAJC5G, SYCP2, AHRR, CYP7B1, HSF4, SLC2A13, LHX6, DEPDC1, DNM3, KIAA1217, PIK3R1, CD247, CD200, PMEL, TMBIM6, PCDHB7, DNAI4, ARMCX2, GALC, ENPP1, PDLIM5, PBX4, TBX1, DHDH, RAB3C, SYNPO2, ZNF385D, GUCA1C, SEMG2, NXPH2, SPRR4, PKIA, HES6, ABCA1, GZMA, OAS1, KCNH4, EPHB3, PRXL2A, C6orf118, EYA1, HOXC10, LPP, CD9, PCK2, MAN1C1, PLXNA2, RND3, SPATA13, FGF14, FYN, TMEM54, NTNG1, CRH, ABCA12, CNTNAP2, GPR26, ANKEF1, SALL4, ITGA6, TRIM55, SYT16, TMEM62, AKAP12, CGA, DMBT1, IKZF1, APOH, SCG2, MRPL52, ZNF365, RARRES2, DTNA, LGR4, KCNK1, MADCAM1, IL12A, NKD2, TERF2IP, GPRC5B, UBE2H, SMIM3, TCP11L1, OR2W1, STRBP, CYP27B1, LMNB1, POU2F1, NAP1L2, DOCK2, CORO2B, NR2F2, DYNC2I2, RBBP4, PCP4L1, MICALL2, SNPH, NAV3, MARCHF4, MRPL33, PRKD1, KCNA1, TTLL1, SCN4B, CCN6, THSD7B, FGFR3, DAPK1, RARB, SMAD1, CTH, KDM4C, ZNF334, SLC35F4, RBM11, P2RX7, ROBO1, SYT11, SLC6A3, MT2A, GPNMB, TRIM7, VCAM1, GBP2, EPHA2, DNAJC1, VASH1, PITPNM1, CBLC, EFNB2, PER1, CILP, NECTIN2, ANGPT2, ADAMTS4, RYR2, ERICH3, GPC3, PITHD1, CA6, SLITRK4, FRMD7, GEM, IL7, WWC2, NPM3, NOXA1, TMSB4Y, TMEM31, GDF10, GNA14, BNC2, PCSK6, TMCC3, ADAM8, FNDC4, PCDH17, PALM2AKAP2, EPB41L3, KCTD12, FGFBP2, BTN3A3, RSPH1, E2F5, RBFOX1, NEXN, IGFBP7, GRIK3, RBP4, POU3F2, NRCAM, IMPDH1, SERINC5, CEP85, CAMKV, GALNT16, PTH1R, PABPC4, SLC41A2, FRMD3, WIPF1, ZCCHC24, C1QTNF6, KSR2, PEG10, ARHGAP27, LGALS1, PPIH, TMC6, CNTN1, FLNC, SRGAP3, ST8SIA4, USP2, PTGR1, IER5, GPRIN3, IRS2, ZNF385B, LRRTM1, HSD11B2, INSL4, FPR3, ERG, CALM2, PHOSPHO2, PECAM1, CYP1B1, KCNK2, IGSF21, DUSP7, PFKFB3, LCAT, GTSF1, LRRC61, RGS4, SEMA7A, DOCK5, STRA6, DNAJC21, APOL4, SNED1, ZIC3, RSPO2, KCNB2, GPC6, GABRA2, RNASE11, SNTB1, WNT3, DOCK6, RAB29, SGCZ, TRPM3, SHISA5, NAALAD2, ISL2, ST8SIA2, NAT2, RAB37, SLC25A1, HLA-DQA2, PTPN5, STX3, MBNL2, PTPRO, SPATA6L, CFAP300, MYRF, GSG1L, MTARC1, CELSR3, HS3ST1, ZFHX2, PRRT2, PIK3IP1, SEMA3B, ARHGAP22, STX8, MMP19, ABCA5, PTPRK, ST6GALNAC5, SPTLC3, EPGN, C12orf42, KRT38, NUDT19, PCDH7, VCX, AUNIP, HACD1, PHLDA1, NPFFR2, CFAP61, C2CD2, METTL1, ARMC3, HS3ST5, MAPK12, SPTBN1, NECAB1, PROK2, PGCKA1, CFAP299, UNC80, TNFRSF1A, TCP11L2, LGI1, LOXL4, OGFRL1, SLC6A11, BAAT, USF3, TUBB2A, SPATA4, PLXND1, H2BC17, KHDRBS2, ASIC4, TAFA5, COXFA4L3, KCNJ5, FLRT2, IGFBP6, KLHDC9, ATP10A, CNBD2, ITM2A, COL4A1, TBX5, JUN, ANKRD22, ZNF580, CTSC, TSHR, FOXN4, BEST1, DECR1, IL27RA, C1orf122, CNTNAP4, DLK2, PARP6, HECW1, MCRIP2, CD177, PRTFDC1, TOR3A, S100A13, SCRG1, NPAS3, NCKAP5, SSPN, SLC35F2, JSRP1, TRPV2, TRIM58, ZNF431, MAP3K8, KLF2, PUS10, ALPK2, SH3GL3, DQX1, AP1S2, DLK1, TRIB3, CIART, MXRA8, SLC9B1, CYSTM1, CACNG8, ABHD17C, USH1C, ANTXR1, CDSN, NTNG2, GPR137C, PLXDC2, POU4F1, HEYL, CALHM2, NDRG1, RTL5, PPP1R14A, KIAA0513, CHRD, CALCRL, TCF7L2, EPHA7, PTPRB, CYP20A1, IAH1, ESRRB, FST, TSKS, DERA, FCRL1, SYTL5, ZBTB8A, PCDH12, ADGRG1, PAPSS2, GREM2, IL20RB, RASGRF2, FBXO2, PECR, DPYSL3, FANCI, AFF2, EPHX4, LGALS8, PCSK5, ZIC1, EHD3, COL12A1, PARP12, NR4A1, PHACTR4, ACOX2, ZNF704, HOXC5, GUCY1A1, NUAK2, CRIP1, ZC3H12C, TRAK2, SOX9, BEND4, CCN5, UGP2, AIF1L, LARP6, HNRNPD, SPOCK3, SH3GL2, AKIRIN1, HPSE, SLC27A5, TAS2R13, EBF3, CDH4, COG5, SF3B3, DLC1, F13A1, ADPRHL1, LIFR, THAP5, LYPD5, AGO3, SIAE, COG4, NCOR2, NDUFAF6, SAMSN1, APBB2, XKR8, SPTB, KIF7, PLSCR1, STXBP6, TLCD1, CREB5, TRMT9B, NEK1, ITGA3, LACC1, GCA, GPC1, H1-3, TMEM176B, CPNE5, PRRG2, S1PR1, LOX, CGREF1, SEMA3E, AK2, FNDC1, TLR1, BCL6B, VSTM2L, HMGA1, CHRDL2, ROM1, FAM76A, OPHN1, CTXN1, GAD1, VAMP8, TMEM74, TGFB2, RGS5, DOK5, PCDHB11, ZCWPW1, DNALI1, RFPL2, MMP15, BCAR3, MT1E, PHC1, ADAMTS12, SAG, BOLA1, H4C12, ITPRIP, SMOC2, EFNA1, BDNF, IL4I1, SLC9A1, FUT4, GJA3, TRAM1L1, TSLP, CREBRF, FBXW10, ENG, ZNF544, OAF, LHX2, C8orf48, CALN1, PPP3R2, PLPP3, KDELR3, FZD1, ODAM, UPK1B, DPPA4, UGT8, TNFRSF19, EPHA10, CUL5, FBP2, MX1, PKM, PCDHB12, TAFA2, LPCAT2, ZEB2, PRB2, NRXN2, TIMP3, ELN, CCDC171, TMEM102, STYK1, NALF2, METTL27, GPRC5C, FRMPD1, CRACD, PRSS3, PPM1H, CEP126, PCDH9, RAB31, SNX33, SYN2, GLRB, P2RX4, HPCAL4, S100A2, GFPT2, CLU, TGOLN2, KLC3, ALDH1A3, THAP10, DHODH, SLC37A2, CCDC3, CALHM6, YARS1, KIAA1549, FAM47A, OSCP1, GLDC, PCLAF, AGPAT3, IGFALS, SLCO4A1, ASNSD1, EPAS1, SLITRK5, FUT3, MORC3, ME1, TMEM39B, PHF1, SMAP2, TCF7L1, HOXA10, MAP3K1, ACADVL, NXPH1, ZNF114, IL12RB2, CNGA3, SPAG8, TMEM179, ABTB3, CAMKMT, ZMAT1, FGF10, TSPOAP1, FAAH, RNF103, LMNA, RNF182, OPTN, MICA, GALR1, AMPD3, CNN2, PLCD4, ZNF577, GSDMA, P2RY2, FLRT3, ASIC1, LNPEP, MFAP3L, KRTAP4-3, GCNT1, PCDHB16, ZNF718, ENC1, PCDHGB1, MSX2, CALCOCO1, CCT6B, KLF15, ITGA11, DYDC2, GREM1, EPHA5, DGKH, CITED2, CFTR, CRYL1, BMPR1B, AHR, SLC27A6, B3GALT2, RAB38, GPR83, ITPKB, RIMKLA, PRR16, PRICKLE2, GPM6A, JAG1, RDM1, L1CAM, KANK4, CALD1, CDH11, BBS5, PTGER4, RASEF, JAK1, CADM3, COL9A3, ING3, WDR4, BBLN, HSD11B1L, RPRML, OXCT1, KLHL5, SH3YL1, SLC16A9, NFU1, DRD2, FBP1, GRIA2, CTSO, CD248, KLHL32, LAMP3, LRRC2, DUOX1, CFD, EDN3, EFEMP2, CDK18, FILIP1L, CTSZ, SLC6A12, CMTR2, HSPA5, TH, IFI27, FEZ1, LMCD1, IRAG1, PPP1R1C, CHD5, NLRP6, PON2, ABCB1, ALAD, ZDHHC15, RAB9B, PIM1, LY6H, SOX4, MRPS15, FHOD1, RFPL3, FAM24B, TCERG1L, PLEK2, PCDHA9, TRHDE, ADAMTS10, MAP2, ZBTB38, MECR, TMEM234, PGAP1, SPINT2, SDSL, CBX7, SOX7, IP6K3, MNS1, PLA2G1B, TCF15, CXXC5, MYRFL, PPP1R14D, TSPAN4, PLEKHF2, ADAMTSL1, GSDME, TGFB1I1, KLHL14, ZNF503, SVOPL, S100A6, SERPINB8, ABCD2, NELL2, ACAN, COL8A2, STX7, SLC31A1, GABARAPL2, CARD10, UBL3, USP18, GPD2, PTPRE, STXBP3, CDKN1B, EFHB, BDH1, RIMKLB, NRP2, ZMYM6, NRXN1, ZNF641, ZNF649, OTP, COL4A4, IGFBP3, CAPN13, PPIC, AMN, PCSK9, MAP3K7CL, RAB36, COMP, SH3BGRL3, TARS3, PAK3, DRC3, SHROOM2, MAPKAPK3, ST6GAL2, MGAT4A, ARNT2, GLCCI1, SPR, PENK, LTBP4, CHGB, KCNH7, NSG2, KRT40, CDH10, LMO3, HTRA1, GLB1L3, GRIP2, KIRREL2, SPG21, ZC3H8, EPS8L1, TMEM190, PAMR1, DDB2, SHC2, KRT16, TXNIP, ASB9, MAN2A2, CIMAP1A, DAO, SGCE, SORCS3, KATNAL2, RUNX1, GABRA5, C17orf67, NICN1, SHTN1, GAS7, TRIT1, CYTH1, SFTPC, SLC7A2, CACNA1B, DYRK3, HIF3A, KLHDC7B, PLPP4, ZDHHC2, TXLNB, COMTD1, PROCA1, GATD1, KHNYN, ZNF684, ST7, SULF1, RELN, NAPRT, KCNQ1, PPP2R5B, LILRB1, WDR27, SETD9, MATN4, PRDM13, NEXMIF, ACADL, NAGK, FCER1A, APOBEC3F, CIB4, VIPR1, ABTB2, CPNE6, CHST2, TMEM101, CITED1, INF2, HMGN5, ADCYAP1, CDKN2C, MUC4, CDKL2, IGDCC3, NID2, CFAP52, H4C11, TTC39C, DPPA3, CCDC191, RBMS1, FAT4, AFF3, PCOLCE, COL24A1, NPW, EPS8L3, KCNJ8, EZH2, SHC1, CDS1, YPEL5, ECE2, MFSD2A, ADRA2A, P2RX1, CCNB3, SGPP2, APCDD1, MYO10, APP, PCDHB8, FGF1, SIX1, SLC35G1, UTP11, NCOA7, NEK6, CELF5, TGFB3, SQOR, PNRC1, HSD3B1, ZNF502, HRK, COMMD1, FOSL2, SZT2, SH2D2A, EIF4E2, ARHGAP15, ERC2, DUSP8, SLC10A4, ADAMTS16, IZUMO4, ZMAT4, FLI1, CACNG1, SYTL4, BASP1, ZNF556, ADISSP, GYG2, CRYGC, TPK1, RHPN1, EIF2AK2, HVCN1, IFIT1, CSTA, TAFA3, GJA1, NGFR, ARHGEF3, SPINK2, TGFBR3, NOX4, GAS1, LRRC23, RMDN2, INPP4B, ZDHHC18, PTPRM, THBS4, STAU2, FAM153A, PAGE1, B3GALNT1, MAP7, CPEB3, NRGN, MXD1, NPR3, SSBP4, CLMN, ITGB5, POU3F4, ST6GALNAC2, IL17RD, CATSPERD, GALM, APOC1, RGS11, GALNT2, HPCA, TMEM42, DSC1, RALGPS2, LEFTY1, COCH, TAS2R10, LEMD1, EPB41L2, CDH22, FHDC1, REC8, CCDC102B, TM4SF4, CRIP2, NKX3-1, NKX2-2, ANK2, SPTSSB, TRPM4, ATP6V1G3, WNT7A, SPOCD1, TRAF1, H2BC3, FGFR2, SULT1C4, ICAM5, CGNL1, CBLN1, DNM1L, ZFAND2B, NOS2, LINGO2, JADE2, COL19A1, ARHGAP24, PSMB2, CPM, GCC2, SHISA3, SLFN12, DLEC1, FLRT1, BACE2, CYBRD1, NEUROG2, KDM3A, PRKACB, CCDC68, PINK1, RBFOX3, SLITRK1, PAGE5, DSCAML1, TRAF3IP2, RTN1, QRFPR, FGF13, NKAIN4, BLVRB, ACKR1, F2RL1, TINAG, FOXO1, ARHGAP33, TAGLN2, LONRF2, CMTM2, SLC19A3, ABCC3, VAX2, PLB1, P3H2, ECPAS, AKAP4, MARCHF1, CECR2, CPA6, PALM3, SLC12A8, C1QTNF4, PDIA2, SPAG6, LMO4, HMGCLL1, SOX12, RAB27B, COL13A1, ITGA4, AFM, DRC11, CHCHD10, IRS1, MED12L, GPATCH2, ZC2HC1A, FAM162B, ADD2, DLX4, MAFF, SUCLG2, TBX4, SCRN3, BTNL2, PSTPIP2, IL31, TMIE, CCNG2, ATP1A1, BAALC, PHC2, SH3BGRL, ZNF214, GFOD1, CXCL13, SCGB1D2, FRAS1, SIGIRR, KREMEN2, NEDD4L, BHLHE40, GATA4, FMN1, DYNC1I1, ARL4C, PLD1, ELAPOR1, CAPN3, ZFTRAF1, CTNND2, KLF4, HEATR5A, PIWIL4, STX12, HOOK1, STC2, CBX8, NEK11, CTSV, DOC2A, CDK8, AP1S1, JPH1, HOXA13, GJC2, SLC2A4, TENM4, CAMP, ZNF560, PPP1R9A, FAM9A, ANKRD45, DSE, ZNF703, TUBB3, MARK4, KRT19, MEST, ARHGAP28, HOXB6, GALNT14, PLK2, POGLUT3, WDFY4, SPRY4, SALL1, PDLIM3, SYT17, CHRNB4, FCHO1, ZNF397, ENKD1, WIPI1, ARHGEF26, PLPP1, TMT1A, TAFA4, SPRY2, PSTK, OCA2, CBR3, ABR, DEPTOR, TMEM87B, HORMAD1, KIF15, SMPD1, SIRPD, NPY2R, RUNDC3B, MVB12B, DDAH1, NMB, DUSP10, ARRDC5, MAN2C1, SPSB2, MPPED1, PPARG, PCDHB9, OPLAH, PGAM2, C1S, C11orf87, GABRG1, DNAJC28, AJUBA, TNNI3, ENPP2, MYO16, ANKRD30A, ANO4, RASGRP2, SIX3, SNX7, RORB, SLC35F1, ENTREP1, CRYBA2, IFI30, EML4, PDIA4, POMT2, FATE1, NEO1, P2RY6, SP5, SHC4, PPIL6, BMAL2, TLE1, RASSF2, LRRC73, LYSMD2, MOB1B, CDT1, ANKS1B, CCDC28B, CYP26A1, TESC, APLF, HPCAL1, SRRM1, FKBP11, UGT3A1, ARHGEF6, KLF11, MAFB, AIFM2, NCOA1, GPR35, KIDINS220, CASP3, HBQ1, COL15A1, VCX2, CARF, FOXJ2, GPR158, ECEL1, CLSPN, LSAMP, RPP25, LRRC34, GPR22, TES, SFPQ, GABBR2, POPDC2, TP53I3, SETD7, ALCAM, CACNA1H, MTUS2, NFE2L2, PHACTR2, TLE6, SRPX2, MYO15A, BCL11B, HEPH, ADGRL1, RTL3, MEIOB, TNFSF12, THSD7A, GULP1, RIBC2, PRMT2IP, RAB32, ODC1, NHS, NELL1, OR5AP2, STEAP3, NOD2, USP51, TEX13A, ACSS1, VAV3, LYPD6, LRRCC1, DZIP3, SP110, PLEKHA5, CNIH3, DDN, SIRPB1, PALLD, NPTX2, ADSS1, H2BC9, BARD1, NEURL1, SPON2, RHOXF1, SCARA5, ECHDC3, KCNJ6, ANG, TMEM178A, ME3, CXCL12, CPOX, RTP3, RGS7, ARL6IP5, SPTLC1, JAG2, PIEZO1, PPFIBP2, FARP1, GRIA3, CGN, SLC9B2, RAPGEF4, PKIB, ZNF362, H1-0, PRSS35, PARVB, RBKS, CPLX2, PAOX, SHROOM3, COL9A2, MFGE8, LPAR6, SPECC1, PLCXD1, HOXC9, CCDC136, C1QL3, ERBB4, SF3A1, CRTAC1, DHRS2, EPHB2, FCGR2B, HSPA12B, FZD7, CNTD1, MYO15B, RAI14, SORBS1, GLDN, GCAT, PLEKHA4, EYA4, RFX3, SLITRK6, SSBP2, ELL2, ST8SIA1, TRIM47, ZBBX, FBN2, DSCAM, HOGA1, GCKR, TRIM54, MORC4, CLEC7A, PDGFRA, MDGA1, BEX4, CLRN1, KCNE2, LEPR, LAT2, PLA2G4C, TRAF6, PCDHB13, LRP10, ELAPOR2, ETV1, TNFSF15, TMEM45B, AIM2, CYGB, KRT82, NOS1AP, SYNDIG1, PRPH, CLASP2, ACRBP, ATL2, RTN4R, GNAI2, PLA2G3, SGSM1, KLHL17, CES3, ANKS6, NHERF2, TAF12, SEMA6D, TIGD4, MMP8, SLC22A8, TXNRD2, TOX2, CLDND2, CXADR, EBF1, THEM4, TAS2R19, PCDHGB3, PRKCH, IGFBP5, PPP1R3B, AGTR1, NEGR1, SLIT2, HDAC1, USP27X, STAG3, TIFA, TXNDC9, BDKRB2, KITLG, CPEB1, FABP6, XKR6, CHST11, KCNC2, LNP1, ELMOD1, EVA1A, SLC2A3, LTK, ABTB1, GALNT12, SLC17A8, TCF7, PLCH1, MAPK10, ZDHHC22, GATM, IER2, PRL, LUZP2, NR3C2, STOX1, DBH, FGL1, DNAAF4, C5, BTN3A2, ZNF439, PLEKHG4B, PTH2R, HOXC8, FAM171B, SFRP5, CCL27, RCOR2, TUFT1, CTSF, RNF17, IQCK, MBP, ATXN1, RNASEH2B, BAHCC1, PGM5, TRAPPC9, IKZF2, LRRC1, SGCD, JUP, CYTH4, TAS2R60, RAB3B, C1orf94, FBLN2, ING1, PLD5, BANK1, ZNF592, ZNF671, IGSF3, PCDHGB6, IQCN, STMN2, BBOF1, CALM1, BHLHE22, LPAR3, SLC18A1, PPP1CB, PPFIA2, FGF5, CA14, JAML, PTCHD1, BMP2, ZSCAN20, NKX6-2, H2BC13, RNF175, AGFG1, ERRFI1, DGKG, PLAAT3, TRADD, EPHB1, CA12, NUP35, RYR1, DCHS1, INKA1, ITPR1, TANC2, TESMIN, LIN7A, ETV6, CKB, SMAD3, CARTPT, EMILIN2, PTPRH, TRPS1, MTF1, NKAIN1, ARHGAP9, DCX, KRTCAP3, RND2, NYAP2, TFAP2B, BAZ2B, CACNG2, PRPH2, FAM221A, PLEKHG1, VIP, ITGA1, TDRD5, CDC7, RHOU, DCTD, ZNF239, DTX4, SLC8B1, TNNT2, HS1BP3, ADGRE3, EBNA1BP2, RLF, C1QL1, LUM, ABLIM2, COX5A, FRZB, STK31, HOXC6, ZNF300, KLK1, FOXC1, GBE1, TMEM116, MT1X, MYL3, RET, SFRP1, SLC26A7, GSTO2, PRAME, DCAF12L1, SLC6A2, TSPAN8, ANKRD7, PCDHB4, CADM2, POU3F1, NYNRIN, CLEC12A, SCGB1D1, TEX12, CLCN2, ADAMTS9, SEMA3A, NMRK1, S100A16, PTPN22, MS4A14, RELL2, TMEM100, GFRA1, IRF6, SOX30, HS3ST2, NUDT18, UGT2B7, SIK2, TARP, GABRB1, ERVFRD-1, HLA-A, UGT3A2, SPIN3, RPH3A, IQGAP2, SGCB, CHRM3, TPPP3, PKP3, FAXDC2, PAIP2B, PDGFRL, PRCD, TPBG, ARHGAP25, FBXO36, ADCY8, KLRG1, ALPK1, ACTR2, TUBB, AXIN2, TP53INP1, STAR, SORCS1, DACH1, MRAP2, CLEC4E, TXNL4B, IL23R, HPN, FAM50B, ATP1A4, HPGD, FOXF1, GPC5, SESN3, CP, TAS2R8, CKM, ADM, CDC14B, EGR4, DIPK2A, PARP16, YRDC, MAP2K5, COL4A2, MANEAL, SLC12A4, SH2D3C, CACNA2D4, NHSL3, COQ10B, EPHA8, L3MBTL3, WIF1, DNAJB2, TFEB, APOL2, PRKCA, ABHD1, PRSS23, ARMC9, ZFP69, LAMA4, CALML4, ANO3, KANK1, FLT3LG, TMEM266, CAPG, TECTA, VIPR2, SCN2A, RBPMS, SSTR2, DUSP11, ANKRD44, RETREG2, SNX17, TNFRSF14, MT4, TASOR, BTG1, PKNOX2, SERPING1, EPS8
